Paper: PMC5814278
Source: Rummagene, which extracts columns of genes from supplementary tables. Genes are given as human symbols even where the study used another organism, and not in the table's order.

Column: oncotarget-09-8016-s002.xlsx-supplementary_table_1-Gene_names
Caption: MS analysis allowed performing relative quantification of 1167 proteins (**Supplementary Table 1**)
Genes (1069): AARS1, AASDHPPT, ABCE1, ABCF1, ACADVL, ACAT1, ACAT2, ACIN1, ACLY, ACO2, ACOT7, ACOT9, ACSL3, ACSL4, ACTN1, ACTN4, ACTR1A, ACTR3, ADH5, ADRM1, ADSL, ADSS2, AGPS, AHCY, AHNAK, AHNAK2, AHSA1, AIFM1, AIMP1, AIMP2, AIP, AK1, AK2, AKAP12, AKR1B1, ALCAM, ALDH18A1, ALDH1B1, ALDH9A1, ALDOA, ALYREF, ANP32A, ANP32B, ANP32E, ANXA1, ANXA11, ANXA4, ANXA5, ANXA6, ANXA7, AP2A1, AP2B1, APEH, APEX1, API5, ARCN1, ARF4, ARHGAP1, ARHGDIA, ARHGDIB, ARPC1B, ARPC2, ARPC3, ARPC5, ARPC5L, ASNS, ASPH, ATIC, ATL3, ATOX1, ATP1A1, ATP1B3, ATP2A2, ATP5F1A, ATP5F1B, ATP5F1C, ATP5MG, ATP5PB, ATP5PD, ATP5PF, ATP5PO, ATP6V1A, ATP6V1B2, ATP6V1E1, ATXN10, BAG2, BASP1, BCAP31, BCAT1, BCLAF1, BICD2, BLVRB, BOLA2, BRIX1, BSG, BTF3, BTF3L4, BUB3, BYSL, BZW1, BZW2, C1QBP, CACYBP, CAD, CALD1, CALR, CALU, CAND1, CANX, CAP1, CAPG, CAPN1, CAPN2, CAPNS1, CAPRIN1, CAPZA1, CAPZA2, CAPZB, CARS1, CAST, CAT, CAV1, CAVIN1, CAVIN2, CBR1, CBR3, CBX1, CBX3, CCAR2, CCDC124, CCDC43, CCDC47, CCT2, CCT3, CCT4, CCT5, CCT6A, CCT7, CCT8, CD2AP, CD44, CD59, CD81, CDC37, CDC42, CDC5L, CDV3, CFDP1, CFL1, CFL2, CHCHD3, CHCHD4, CHID1, CHLSN, CHMP4B, CHORDC1, CIRBP, CKAP4, CLIC1, CLIC4, CLINT1, CLNS1A, CLTA, CLTB, CLTC, CMPK1, CNDP2, CNN2, CNOT12, CNPY2, COASY, COLGALT1, COPA, COPB1, COPB2, COPE, COPG1, COPS2, COPS3, COPS4, COPZ1, CORO1B, CORO1C, COTL1, COX17, COX4I1, COX5A, CPNE1, CPNE3, CPPED1, CRK, CRKL, CS, CSDE1, CSE1L, CSPG4, CSRP1, CSTB, CSTF2, CTNNA1, CTNNB1, CTNND1, CTPS1, CTTN, CYB5B, CYB5R3, CYC1, CYCS, CYFIP1, CYRIB, DAP3, DAZAP1, DBI, DBN1, DBNL, DCPS, DCTN2, DCTPP1, DDAH1, DDB1, DDOST, DDX1, DDX17, DDX18, DDX21, DDX27, DDX46, DDX5, DDX6, DEK, DENR, DFFA, DHX15, DHX9, DIAPH1, DIS3, DLAT, DLD, DLST, DNAAF5, DNAJC8, DNAJC9, DNM1L, DNM2, DPM1, DPYSL2, DRG1, DTD1, DTYMK, DUT, DYNC1H1, DYNC1I2, DYNC1LI1, DYNC1LI2, EBNA1BP2, EBP, ECHDC1, ECHS1, ECPAS, EEA1, EEF1B2, EEF1D, EEF1G, EEF2, EFHD2, EFTUD2, EGFR, EHD1, EHD2, EHD4, EIF2A, EIF2AK2, EIF2S1, EIF2S2, EIF3A, EIF3B, EIF3D, EIF3E, EIF3F, EIF3G, EIF3I, EIF3J, EIF3K, EIF4A1, EIF4A2, EIF4A3, EIF4B, EIF4G1, EIF4G2, EIF4H, EIF5, EIF5B, EIF6, ELAVL1, ELOC, EMD, ENO1, ENOPH1, ENSA, EPB41L2, EPB41L3, EPHA2, EPN3, EPRS1, EPS15L1, ERO1A, ERP29, ERP44, ESD, ESYT1, ETF1, ETFA, ETFB, ETHE1, EWSR1, EXOSC2, EXOSC6, EZR, FABP5, FAM120A, FAM162A, FARSA, FARSB, FASN, FBL, FEN1, FERMT2, FH, FHL1, FIS1, FKBP10, FKBP1A, FKBP3, FKBP4, FKBP5, FLII, FLNA, FLNB, FSCN1, FSTL1, FTSJ3, FUBP1, FUBP3, FUS, G3BP1, G6PD, GAPDH, GART, GBE1, GCN1, GDI1, GDI2, GET3, GFM1, GFPT1, GLO1, GLOD4, GLRX, GLRX3, GLRX5, GLS, GMPS, GNAI2, GNG12, GNL1, GNL3, GNPDA1, GORASP2, GOT1, GOT2, GPI, GPS1, GRHPR, GRPEL1, GRWD1, GSPT1, GSR, GSS, GSTO1, GSTP1, GTPBP4, GYG1, H1-10, H1-5, H4C1, HADHA, HADHB, HARS1, HBS1L, HDGF, HDGFL2, HDLBP, HEATR1, HEXIM1, HINT1, HK1, HK2, HM13, HMGA1, HMGA2, HMGB2, HMGB3, HMGN1, HNRNPA0, HNRNPA2B1, HNRNPA3, HNRNPAB, HNRNPD, HNRNPDL, HNRNPF, HNRNPH1, HNRNPH2, HNRNPH3, HNRNPK, HNRNPL, HNRNPM, HNRNPR, HNRNPU, HNRNPUL1, HPRT1, HSD17B10, HSD17B4, HSDL2, HSP90AA1, HSP90AB1, HSP90B1, HSPA1A, HSPA4, HSPA5, HSPA8, HSPA9, HSPB1, HSPD1, HSPE1, HSPH1, HUWE1, HYOU1, IARS1, ICAM1, IDH3A, IFI16, IGF2BP2, IKBIP, IL18, ILF2, ILF3, IMMT, IMPDH2, INF2, IPO4, IPO5, IPO7, IQGAP1, ISOC1, ITGA5, ITGA6, ITGB1, JPT1, JUN, KARS1, KCNT1, KHDRBS1, KHSRP, KIF5B, KLC1, KPNA2, KPNA4, KPNB1, KRT18, KTN1, LAMP2, LAP3, LARS1, LASP1, LDHA, LDHB, LETM1, LGALS1, LIMA1, LIMS1, LMAN2, LMNA, LMNB1, LMNB2, LONP1, LRPPRC, LRRC47, LRRC59, LRRFIP1, LSM1, LTA4H, LYAR, LZIC, M6PR, MACF1, MACROH2A1, MAGED2, MANF, MAP1B, MAP4, MAPRE1, MARCKS, MAT2A, MAT2B, MATR3, MCAM, MCM2, MCM3, MCM4, MCM5, MCM6, MCM7, MDH1, MDH2, MECP2, MKI67, MMP1, MOGS, MPDU1, MRE11, MRPL49, MRPS23, MRPS27, MSH6, MSN, MTAP, MTCH2, MTDH, MTHFD1, MTHFD1L, MTHFD2, MUC16, MVP, MYBBP1A, MYDGF, MYH9, MYL6, MYO1C, MYOF, NAA15, NAA38, NAA50, NACA, NANS, NAP1L1, NAPA, NARS1, NASP, NAT10, NCAPD2, NCAPG, NCBP1, NCEH1, NCKAP1, NDRG1, NDUFAB1, NDUFS3, NDUFV2, NENF, NHERF1, NIBAN2, NIT2, NNMT, NOLC1, NONO, NOP2, NOP58, NPEPPS, NPM1, NRDC, NSF, NSFL1C, NSUN2, NT5E, NTMT1, NUCB2, NUCKS1, NUCLEOLIN, NUDC, NUDCD2, NUDT5, NUMA1, NUP155, NUP214, NUP62, NUP93, NUTF2, OAT, OGDH, OLA1, OSTF1, OTUB1, OXSR1, P3H1, P4HB, PA2G4, PABPC4, PABPN1, PAFAH1B2, PAICS, PAIP1, PAK2, PALM2AKAP2, PARK7, PARP1, PARVA, PAWR, PBDC1, PCBP1, PCMT1, PCNA, PCNP, PDAP1, PDCD5, PDCD6, PDCD6IP, PDHA1, PDHB, PDIA3, PDIA4, PDIA6, PDLIM1, PDLIM5, PDXK, PEA15, PEBP1, PELP1, PFAS, PFDN2, PFDN5, PFDN6, PFKL, PFKP, PFN1, PGAM1, PGAM5, PGD, PGK1, PGM1, PGM2, PGRMC1, PGRMC2, PHB1, PHB2, PHGDH, PICALM, PKM, PLAA, PLCB3, PLEC, PLIN3, PLOD1, PLOD2, PLOD3, PLS3, PMPCB, PNN, PNP, PODXL, POLR1C, POLR2H, PPA1, PPA2, PPIA, PPIB, PPIF, PPM1G, PPME1, PPP1CA, PPP1R12A, PPP1R14B, PPP1R18, PPP2R1A, PPP2R2A, PPP5C, PRDX1, PRDX2, PRDX3, PRDX4, PRDX5, PRDX6, PRKAR1A, PRKCSH, PRKDC, PRMT1, PRMT5, PRPF19, PRPF6, PRPF8, PSAP, PSAT1, PSIP1, PSMA1, PSMA2, PSMA3, PSMA4, PSMA5, PSMA6, PSMA7, PSMB1, PSMB2, PSMB3, PSMB4, PSMB5, PSMB6, PSMB7, PSMC1, PSMC2, PSMC3, PSMC4, PSMC5, PSMC6, PSMD1, PSMD11, PSMD12, PSMD13, PSMD14, PSMD2, PSMD3, PSMD4, PSMD6, PSMD7, PSMD9, PSME1, PSME2, PSME3, PSMF1, PSPC1, PTBP1, PTGES3, PTMA, PTPA, PTPN1, PUF60, PVR, PWP2, PYGB, PYGL, RAB10, RAB14, RAB7A, RACK1, RAD23B, RALY, RAN, RANBP1, RANBP2, RANGAP1, RARS1, RBBP4, RBM14, RBM25, RBM39, RBM8A, RCC1, RCC2, RCN1, RCN2, RDH11, RDX, RECQL, RELA, RHOG, RIC8A, RNH1, RNPEP, RPA1, RPL10A, RPL11, RPL12, RPL13, RPL13A, RPL14, RPL15, RPL17, RPL18, RPL18A, RPL19, RPL21, RPL22, RPL23, RPL23A, RPL24, RPL27, RPL27A, RPL28, RPL3, RPL30, RPL31, RPL34, RPL35, RPL35A, RPL37A, RPL38, RPL4, RPL5, RPL6, RPL7, RPL7A, RPL8, RPL9, RPLP1, RPLP2, RPN1, RPN2, RPRD1B, RPS10, RPS11, RPS12, RPS13, RPS14, RPS15, RPS15A, RPS16, RPS18, RPS19, RPS2, RPS20, RPS21, RPS23, RPS25, RPS27, RPS28, RPS3, RPS3A, RPS4X, RPS5, RPS6, RPS7, RPS8, RPS9, RRBP1, RRM1, RRP15, RSL1D1, RTCB, RTN1, RTN3, RTN4, RTRAF, RUVBL1, RUVBL2, S100A11, S100A6, SAE1, SAMHD1, SART1, SBDS, SCAMP3, SCFD1, SCP2, SCRN1, SDHA, SDHB, SEC22B, SEC24C, SEC31A, SEC61B, SERBP1, SERPINB5, SERPINH1, SF1, SF3A1, SF3A3, SF3B1, SF3B2, SF3B3, SFN, SFPQ, SGTA, SH3BGRL, SH3BGRL3, SH3KBP1, SHMT2, SKP1, SLC16A3, SLC1A5, SLC25A1, SLC25A24, SLC25A3, SLC25A5, SLC38A2, SLC3A2, SLC7A5, SMARCA5, SMC2, SMC3, SMC4, SMS, SMU1, SNAP23, SND1, SNRNP200, SNRNP70, SNRPA, SNRPA1, SNRPD1, SNRPD2, SNU13, SNW1, SNX3, SOD1, SOD2, SP100, SPAG9, SPC24, SPTAN1, SPTBN1, SQOR, SQSTM1, SRM, SRP14, SRP9, SRPRA, SRPRB, SRRM2, SRRT, SRSF1, SRSF5, SRSF6, SRSF7, SRSF9, SSB, SSBP1, SSR1, SSR4, SSRP1, STAM, STAT1, STAU1, STIP1, STOML2, STRAP, STT3A, STX7, SUB1, SUCLG2, SUGT1, SUMO1, SUPT16H, SYAP1, SYNCRIP, SYNE1, TAGLN2, TALDO1, TARDBP, TARS1, TBCA, TCEA1, TCOF1, TCP1, TFRC, TGM2, THOP1, THRAP3, TIGAR, TIMM13, TIMM44, TIMM50, TIMM8B, TJP1, TJP2, TKT, TLN1, TMEM33, TMEM43, TMOD3, TMSB4X, TMX1, TNPO1, TNPO3, TOMM22, TOMM34, TOP1, TOR1AIP1, TP53, TPD52L2, TPI1, TPM1, TPM3, TPM4, TPR, TPT1, TRA2B, TRAP1, TRIM25, TRIM28, TRIP13, TRMT112, TRMT6, TSN, TTC1, TUBA4A, TUBB, TUBB6, TUFM, TWF1, TWF2, TXLNA, TXN, TXNDC17, TXNDC5, TXNDC9, TXNL1, TXNRD1, U2AF2, UAP1, UBA1, UBA2, UBAP2L, UBE2K, UBE2L3, UBQLN1, UBR7, UBXN1, UBXN7, UCHL1, UCHL3, UGP2, UPF1, UPP1, UQCRB, UQCRC1, UQCRC2, USO1, USP10, USP14, USP5, UTP14A, VAPA, VAPB, VARS1, VAT1, VBP1, VCL, VCP, VDAC1, VDAC2, VDAC3, VIM, VPS29, VPS35, VTA1, WARS1, WDR1, WDR18, WDR77, WTAP, XPO1, XPO5, XPOT, XRCC5, XRCC6, YARS1, YBX1, YBX3, YWHAB, YWHAE, YWHAG, YWHAH, YWHAQ, YWHAZ, ZC3H15, ZNF207, ZNF638, ZNRD2, ZPR1, ZRANB2, ZYX

Column: oncotarget-09-8016-s003.xlsx-signifivative_variations-Gene_names
Caption: By this approach 37 up-regulated and 54 down-regulated proteins were identified in siBAG3-transfected cells (**Supplementary Table 2**)
Genes (83): AHNAK, ANXA5, ATP5F1A, BAG2, BCLAF1, C1QBP, CAV1, CAVIN1, CAVIN2, CCT4, CD274, CD47, CLTA, COPZ1, COTL1, CRIP2, DHX30, DNAJB1, EEF1E1, EEF1G, EIF2S2, ENG, ENO2, ETFB, EXOSC8, EZR, FAF2, FLNA, FLNB, FLNC, FUBP1, G3BP1, GLO1, GNAI3, GOT2, HAT1, HMGA2, HNRNPAB, HSPA9, HYOU1, HYPK, JPT1, KCTD12, KRT18, LASP1, LDHA, LYAR, MAT2B, MTDH, MYO1B, NNMT, NUDCD1, NUTF2, PAFAH1B2, PDCD11, PDCL3, PGAM1, PGD, PGLS, PGM3, PLS1, PRKCSH, PSMF1, RAD23A, RDH11, REXO2, RPN1, RTN4, SLC25A24, SLC25A5, SLC35B2, SNX6, SUB1, SURF4, TAGLN2, THOC2, TOMM70, TRIR, TTC1, U2SURP, UAP1, UBE2M, VARS1

Column: oncotarget-09-8016-s003.xlsx-resistenza-Gene_names
Caption: By this approach 37 up-regulated and 54 down-regulated proteins were identified in siBAG3-transfected cells (**Supplementary Table 2**)
Genes (11): BAG2, FUBP1, HMGA2, HNRNPAB, HSPA9, MTDH, NUDCD1, PGD, PGM3, SLC25A5, VARS1

Column: oncotarget-09-8016-s003.xlsx-guarigione-Gene_names
Caption: By this approach 37 up-regulated and 54 down-regulated proteins were identified in siBAG3-transfected cells (**Supplementary Table 2**)
Genes (39): ANXA5, ATP5F1A, BCLAF1, C1QBP, CAV1, CAVIN1, CD47, CLTA, CRIP2, EEF1E1, ENG, EZR, FAF2, FLNA, FLNB, FLNC, G3BP1, G3BP2, GLO1, GNAI3, HYOU1, HYPK, LASP1, LDHA, MAT2B, NNMT, PAFAH1B2, PDCL3, PLS1, PSMF1, RAD23A, RDH11, RTN4, SLC25A24, SNX6, SUB1, TAGLN2, TOMM70, UBE2M

Column: oncotarget-09-8016-s003.xlsx-nfkb_target-A4
Caption: By this approach 37 up-regulated and 54 down-regulated proteins were identified in siBAG3-transfected cells (**Supplementary Table 2**)
Genes (484): ABCA1, ABCB1, ABCB4, ABCB9, ABCC6, ABCG5, ABCG8, ADAM19, ADH1A, ADORA1, ADORA2A, ADRA2B, AFP, AGER, AGT, AHCTF1, AHNAK, AICDA, AKR1C1, ALOX12, ALOX5, AMACR, AMH, ANGPT1, ANXA5, APOBEC2, APOC3, APOD, APOE, AQP4, AR, ARFRP1, ART1, ASPH, ASS1, ATP1A2, ATP5F1A, B2M, BACE1, BAG2, BAX, BCL2, BCL2A1, BCL2L1, BCL2L11, BCL3, BCLAF1, BDKRB1, BDNF, BGN, BLNK, BMI1, BMP2, BMP4, BNIP3, BRCA2, BTK, C1QBP, C2CD4A, C3, C4A, C4BPA, CALCA, CALCB, CASP4, CAV1, CAVIN1, CAVIN2, CCL1, CCL15, CCL17, CCL19, CCL2, CCL20, CCL22, CCL23, CCL28, CCL3, CCL4, CCL5, CCND1, CCND2, CCND3, CCR5, CCR7, CCT4, CD209, CD274, CD38, CD3G, CD40, CD40LG, CD44, CD47, CD48, CD80, CD83, CD86, CDK6, CDKN1A, CDX1, CEBPD, CFB, CFLAR, CHI3L1, CIDEA, CLDN2, CLTA, COL1A2, COPZ1, COTL1, CR2, CREB3, CRIP2, CSF1, CSF2, CSF3, CTSB, CTSL, CXCL1, CXCL10, CXCL11, CXCL3, CXCL5, CXCL6, CXCL8, CXCL9, CXCR2, CXCR5, CYP19A1, CYP27B1, CYP2E1, CYP7B1, DCTN4, DEFB4A, DHX30, DIO2, DMP1, DNAJB1, DNASE1L2, DPYD, DUSP1, E2F3, EBI3, EDN1, EEF1E1, EEF1G, EGFR, EGR1, EIF2S2, ELF3, ENG, ENO2, EPHA1, EPO, ERBB2, ERVW-1, ETFB, EXOSC8, EZR, F11R, F3, F8, FABP6, FAF2, FAS, FASLG, FCER2, FCGRT, FGF8, FLNA, FLNB, FLNC, FN1, FOS, FSTL3, FTH1, FUBP1, G3BP1, G3BP2, G6PC1, G6PD, GAD1, GADD45B, GATA3, GBP1, GCLC, GCLM, GCNT1, GJB1, GLO1, GNAI2, GNAI3, GNRH2, GOT2, GRIN1, GRIN2A, GRM2, GSTP1, GUCY1A2, GZMB, HAMP, HAS1, HAT1, HBE1, HBZ, HGF, HIF1A, HLA-B, HLA-G, HMGA2, HMGN1, HMOX1, HNRNPAB, HOXA9, HPSE, HSD11B2, HSD17B8, HSP90AA1, HSPA9, HYOU1, HYPK, ICAM1, ICOS, IDO1, IER2, IER3, IFI44L, IFNB1, IFNG, IGFBP1, IGFBP2, IL10, IL11, IL12A, IL12B, IL13, IL15, IL17A, IL1A, IL1B, IL1RN, IL2, IL23A, IL27, IL2RA, IL32, IL6, IL9, INHBA, IRF1, IRF2, IRF4, IRF7, JPT1, JUNB, KCNK5, KCNN2, KCTD12, KDM6B, KISS1, KITLG, KLF10, KLK3, KRT15, KRT18, KRT3, KRT5, KRT6B, LAMB2, LASP1, LBP, LCN2, LDHA, LEF1, LGALS3, LIPG, LTA, LTB, LTF, LYAR, LYZ, MADCAM1, MAP4K1, MAT2B, MBP, MDK, MMP1, MMP3, MMP9, MT3, MTDH, MTHFR, MUC2, MX1, MYB, MYC, MYLK, MYO1B, MYOZ1, NCAM1, NFKB1, NFKB2, NFKBIA, NFKBIE, NFKBIZ, NGF, NLRP2, NNMT, NOD2, NOS1, NOS2, NOX1, NPY1R, NQO1, NR3C1, NR4A2, NRG1, NUAK2, NUDCD1, NUTF2, OLR1, OPN1SW, OPRD1, OPRM1, ORM1, OXTR, PAFAH1B2, PAFAH2, PAX8, PDCD11, PDCL3, PDE7A, PDGFB, PDYN, PENK, PGAM1, PGD, PGK1, PGLS, PGLYRP1, PGM3, PGR, PIGF, PIK3CA, PIM1, PLAU, PLCD1, PLK3, PLS1, POMC, PPP5C, PRF1, PRKACA, PRKCD, PRKCSH, PRL, PSMB9, PSME1, PSME2, PSMF1, PTAFR, PTEN, PTGDS, PTGES, PTGIS, PTGS2, PTHLH, PTPN1, PTPN13, PTS, PTX3, PYCARD, RACK1, RAD23A, RAG1, RAG2, RBBP4, RDH11, REL, RELB, REV3L, REXO2, RIPK2, RPN1, RTN4, S100A10, S100A4, S100A6, SAA1, SAA2, SAT1, SCNN1A, SDC4, SELE, SELENOS, SELP, SENP2, SERPINA1, SERPINA2, SERPINA3, SERPINB1, SERPINE2, SH3BGRL, SKP2, SLC11A2, SLC16A1, SLC25A24, SLC25A5, SLC35B2, SLC3A2, SLC6A6, SNAI1, SNX6, SOD1, SOD2, SOX9, SPATA19, SPI1, SPP1, ST6GAL1, ST8SIA1, STAT5A, SUB1, SUPV3L1, SURF4, TACR1, TAGLN2, TAP1, TAPBP, TERT, TF, TFEC, TFF3, TFPI2, TGM1, TGM2, THBS1, THBS2, THOC2, TICAM1, TIFA, TLR2, TLR9, TNC, TNF, TNFAIP2, TNFAIP3, TNFRSF1B, TNFRSF4, TNFRSF9, TNFSF10, TNFSF13B, TNFSF15, TNIP1, TNIP3, TOMM70, TP53, TRAF1, TRAF2, TRB, TREM1, TRIR, TRPC1, TTC1, TWIST1, U2SURP, UAP1, UBE2M, UCP2, UGGT1, UPK1B, UPP1, VARS1, VCAM1, VEGFC, VIM, VPS53, WNT10B, WT1, XDH, XIAP, YY1, ZNF366

Column: oncotarget-09-8016-s003.xlsx-nfkb_target-Unnamed_6
Caption: By this approach 37 up-regulated and 54 down-regulated proteins were identified in siBAG3-transfected cells (**Supplementary Table 2**)
Genes (8): CAV1, CD274, CD47, ENG, ENO2, GNAI3, MYO1B, UBE2M

Column: oncotarget-09-8016-s003.xlsx-promotori-DNAJB1
Caption: By this approach 37 up-regulated and 54 down-regulated proteins were identified in siBAG3-transfected cells (**Supplementary Table 2**)
Genes (89): AHCYL2, AHNAK, ANXA5, ATP2B1, ATP2B2, ATP2B3, ATP2B4, ATP5F1A, BAG2, BCLAF1, C1QBP, CAV1, CAVIN1, CAVIN2, CCT4, CD274, CD47, CLTA, COPZ1, COTL1, CRIP2, DHX30, DNAJB1, EEF1E1, EEF1G, EIF2S2, ENG, ENO2, ETFB, EXOSC8, EZR, FAF2, FLNA, FLNB, FLNC, FUBP1, G3BP1, GLO1, GNAI3, GOT2, HAT1, HMGA2, HNRNPAB, HNRNPC, HSPA9, HYOU1, HYPK, JPT1, KCTD12, KRT18, LASP1, LDHA, LYAR, MAT2B, MTDH, MYO1B, NNMT, NUDCD1, NUTF2, PAFAH1B2, PDCD11, PDCL3, PGAM1, PGD, PGLS, PGM3, PLS1, PRKCSH, PSMF1, RAD23A, RDH11, REXO2, RPN1, RTN4, SLC25A24, SLC25A5, SLC35B2, SNX6, STK25, SUB1, SURF4, TAGLN2, THOC2, TOMM70, TRIR, TTC1, UAP1, UBE2M, VARS1

Column: oncotarget-09-8016.nxml--Gene_names
Caption: proteins suggests that 8505C cells developed compensatory mechanisms to face the BAG3 silencing (Table **1**)  Proteins associated to apoptosisBCLAF1C1QBPATP5A1RTN4BAG2HYPKMST4FAF2HMGA2SLC25A5HSPA9FUBP1MTDHPGM3
Genes (14): ATP5F1A, BAG2, BCLAF1, C1QBP, FAF2, FUBP1, HMGA2, HSPA9, HYPK, MTDH, PGM3, RTN4, SLC25A5, STK26
